Paper: PMC12580881 (part 1 of 6)
Source: Rummagene, which extracts columns of genes from supplementary tables. Genes are given as human symbols even where the study used another organism, and not in the table's order.

Column: CAS-116-3016-s003.xlsx-GSEA_hemato_stem_gmt-Unnamed_2
Genes (114): ABHD16A AATF AZU1 ABCC1 ACOD1 BMAL1 A2M ABCA1 CELSR2 AAMP ACVR1B APC ABCG2 ACP6 ABCB1 ANPEP ACADM AADAC CEBPA ABCE1 ABHD6 ABLIM1 ABCB10 LMTK1 ARFIP1 ABL1 AAGAB CCND1 ATP6V0E1 AEN ACAA2 AAK1 ABHD5 CD2 ACSM3 ABHD10 CCL15 AASDHPPT ABCA3 EXT1 ABT1 ACAT2 BUB1 AARSD1 ADGRE5 ACSL4 ADAM9 ACTN1 ABCG1 APBA2 ACOT11 ABCA9 ACAP3 ANKRD17 BTK ADD3 ARHGDIB CAPNS1 HSPA9 AKR1C4 ABCD4 ACE ACP5 DBF4 AARS1 ACAA1 ADA2 ACLY ATXN1L CCL3 BCAP31 ADAMTS4 ADA ACBD4 AASS ADD2 ABAT ACADL ACAP2 ADAR ATF3 ACER3 BCL11B ABCA13 ABCC8 ACOT2 ABCA2 ADGRG1 ACSS1 ABCC12 ACP1 ABI2 ABHD8 ACER2 CSF3 ABHD17C A4GALT ANXA2 ACO1 BMP8A ADAM8 ACSL1 APLP2 ACOT7 ABHD4 ABTB2 ADAM28 AHCY ABHD14B ARHGAP9 ABI1 BCL2A1 ABRACL ACVRL1

Column: CAS-116-3016-s003.xlsx-GSEA_hemato_stem_gmt-Unnamed_3
Genes (133): AK3 AKR1C4 AGO2 ACSL6 APBA1 AEBP2 ABCB11 CEP89 ABCG4 AGFG2 ABCF3 ATM CDK6 CCR2 AHSP CCL18 ACADL ACADM AKR1C3 AGXT AKAP12 ABCA7 ADAM8 ACRBP ADAM22 ACO1 ACVR1 CAPNS1 KAT7 LMTK1 ABHD5 ACOT8 ACP2 CALCRL ABCB6 FANCG ARHGAP28 ABCA2 ABRAXAS2 BEX4 ATXN1L ACOT9 BIRC5 BCLAF1 AHNAK AHRR CCNB1 ACTL7A ABRAXAS1 ALDH1A1 ARIH2 AFF1 CSF2 ABCD2 ADAP2 ACE ADAMTS10 ABCA13 ABCC5 ADAM20 ACSM2A CAMP ABTB3 ABCB10 ABCC3 CD1E ANKRD12 ADGRG5 CD55 ACAD8 ADPRM ADGRG6 ACLY CCND3 ADAM19 ACTN1 GGNBP2 GAS6 ABHD12 ADAM12 CBFA2T3 ACSM4 ACSBG2 ABCA1 BIRC2 CCT7 AGRN CD247 ACTB AHCYL1 ADAP1 ACAT1 BMP8B CRIPTO3 ADH5 ABI3 ARL6IP1 N4BP2L2 ABCD3 ACOT13 ABCB4 ADGRE5 ABR ACSL4 CA2 ADORA2A ADA AGFG1 COIL CD9 ACTR2 ACAA1 ADSL AKR1B1 ACTG1 CD14 ABCB8 ACSM3 APC ABCF2 ADGRG1 AFMID ATP7B ACSL1 ADAM10 ABCG1 BMI1 AURKA ACSBG1 CALM1 ABCC4 ABL1 CXCL13

Column: CAS-116-3016-s003.xlsx-GSEA_hemato_stem_gmt-Unnamed_4
Genes (140): ABHD17A ARHGAP32 ABCG1 ACTR2 ACACA CNN2 EFNB1 ABHD14A ANAPC16 ACTR6 CCL23 KITLG ADGRE1 ACBD3 CD36 ADH1C APOA2 CDK2AP2 GPLD1 ADCK2 EIF2AK2 ATXN1L ABCB7 ADAM28 CD8B ACY1 NFE2L2 ACP3 ARHGEF5 ACSL3 ADSS2 ANGPT2 ALCAM AGTRAP ADGRG5 ATP2A3 AGFG1 ACVR2A ANXA1 ANAPC1 ADAM9 ACTN2 ABHD4 ARFGEF1 ADA ADI1 ADCY3 ABCE1 AGT CXCL6 ABTB2 ADRA2B ABCC1 ATXN2 APLP2 AFAP1 ACOT11 ACSM3 ANAPC13 AGPAT2 ADAMTSL3 BRCA2 CREM ADD3 ELK1 ALAS1 ADAM12 ABCB9 CSF3 CD63 BPNT2 BATF AURKB ABHD15 ADAMTS20 EXT1 CD244 ADAM19 FADS1 ABTB1 ADGRA3 AKR7A2 ABHD13 ACTC1 ADAP1 ADTRP CDKN1A CEBPA AEN KIF1C AKAP5 CD19 GBX2 ADAM8 ACVR1 ABTB3 CRADD BNIP3L ABHD11 HIC1 ABCF1 ADAM17 CD34 BCL2 CA1 ABRAXAS1 ADCY6 ADAM21 ANLN AHCY ADPGK ACOT8 ADARB1 ACTG1 ADM ADGRG6 CSF3R CCND1 ABCD3 ARHGEF10L ALDH1A1 AIG1 ACKR1 BUB1 ABCB6 ACTN1 ACTR3B BIRC3 ACVRL1 AMPD1 CXCL12 ACOT7 ARPC1A AGRP AKAP12 ACAT2 AIF1 CELF2 ANTXR2 EPHA6

Column: CAS-116-3016-s003.xlsx-GSEA_hemato_stem_gmt-Unnamed_5
Genes (150): EPHB3 CIITA ACY1 ANKH AK2 CD27 ADGRG1 N4BP2L2 ANAPC13 CETN1 ADCY2 ARC DLEC1 GAS6 EZH2 ACCSL ADAMTS20 AHSP ADPGK ASH1L ACADM ACVRL1 AMACR ADGRE1 HCFC1 SNAI2 ADCY4 AGPAT4 AHSG CDKN3 AFG2B ADRA2C B4GALT6 ACYP2 ADA ARID1A TCF15 AKIRIN2 ADAMTSL4 BCL2 BHLHE40 ACSF2 CARD11 AHR AFAP1 AIG1 CXCL2 ANKS1A ADA2 FOXC1 ABCC4 ADGRD1 GUCA1A C5orf24 ABCD3 BCL2L1 ACKR3 COIL ADRA1A ADM ABHD17C ADAM19 ARHGAP42 EFNB3 BPTF JAM2 AKR1C1 AEN ARL3 ANXA1 ABCF2 EPO AGO2 ALDH6A1 ADRB3 AKAP14 ABHD17A FOXO1 FGF2 ACTL6A ADGRL2 ABCG1 AICDA ADAM30 ACTG1 ACP1 DUSP14 LIG3 AGO4 ACOD1 PRMT2IP AREG CHST2 CD1A CLEC10A ADGRE2 CCNB2 ACAD11 ADAMTS8 CES1 ADAMTSL2 AP4B1 ADAM12 ACTR3B AKAP8 CDC37 KLF11 CLIP2 FCER1A ANAPC15 AKAP7 AGTRAP EIF2AK2 ASXL1 ACTN1 ARL4C ALG5 ABRAXAS1 ACVR1 ARLN CLC ADAM8 ADGRA3 ARMCX1 ALCAM ADAM28 ABHD8 ARHGAP11A ADH5 AHCY ADD1 ACOT6 IFT27 CD3D ADD3 AHCYL1 ABCD2 ACOX1 BABAM1 ARHGAP18 CDK2AP2 C1QA ALPK2 BAALC AIMP1 AGFG1 ALAD ADAM9 ACAD10 ADORA2A

Column: CAS-116-3016-s003.xlsx-GSEA_hemato_stem_gmt-Unnamed_6
Genes (146): ANXA1 CALR ANGPTL2 AKNA ABCD3 AKTIP ACY1 AGO2 ZFP36 KAT7 CD3E ALDH1A1 ALB ARHGAP6 FERMT2 ALG12 ARL5C COL4A2 ADRA2A MMP2 ALAD ACVR2A ADPGK ADPRH CISH AKR1C3 ANXA11 ACER3 BMI1 CITED2 AGXT2 ACP5 ANK3 ADCY5 DYRK2 ARPP19 ALS2CL HOXA9 AGPAT3 CD1D ACTR10 ADAP1 ADGRL1 ADAMTS12 ACOT13 TSC22D1 ADGRL4 PDCD2 ALDH1A3 GPLD1 ATRX ALAS2 ACOX1 AFG2B CDK6 ARMC5 CSF1 BRCA2 ADGRE1 ARHGEF28 ANKRA2 ACAP1 AK3 ANK1 ADAP2 ADCY6 CDCA5 AP5M1 ADGRG5 BTG2 AFG3L2 DCUN1D1 ACRV1 AHSA1 CREBBP ALDH7A1 ANAPC15 KMT2A AKT1 ANKRD17 ADCY9 MKI67 ADSS1 CCT8 AURKB ADGRL2 ARL4A AHNAK ALPK2 AFAP1 AHCY HSPA9 ACTB ARL3 AIM2 MPO ADAM28 ACAD9 C9orf50 ABI2 GFI1B ANGPT2 ANKS1A ACP1 AGPAT5 ATXN7L3B ARG1 ACTN1 ABHD5 CMA1 ANGPTL4 CD1B JAM3 CXCL8 DHRS9 ANP32E CCL5 ARHGAP25 DLEC1 ANXA2 ALDH9A1 CD34 ARMCX5-GPRASP2 IL12RB2 DIO2 ALDH2 FLT3 CKAP4 IL33R BCAT2 AIP FXR2 BCL11A ADNP2 ATG3 ABITRAM DHH ARHGEF12 OGG1 ALDH1B1 AKAP17A ARSJ AGBL3 ADH1A CCR5 MAP2K6

Column: CAS-116-3016-s003.xlsx-GSEA_hemato_stem_gmt-Unnamed_7
Genes (144): CCL19 ABL2 DYRK2 ANKRD17 ADGRL1 ABCE1 ADSS2 AKAIN1 DNMT1 ADAT2 AGO1 GAL ALDH9A1 ARHGEF5 AP2B1 CD3G ANKRD37 ARSI ARSA HDC ANXA4 GIMAP6 PKNOX1 KITLG ALCAM ARL4C AMACR ANKRD40 AK1 TIMP2 ALKBH8 AHCY CHD2 AFF3 BSCL2 KDM4C ADD3 APOD ARPC5 ADARB1 ACYP2 ADD1 AGAP1 AGPAT2 CA2 AP2A2 THPO RNF2 PLCG1 AIF1 ABR ATP10A ATP1B1 CHIA ARL6IP5 CSF2 ANAPC15 ABL1 CRAT AKAP8 ASXL1 ATP5F1A ACVRL1 ANGPT1 ADSL CACNB2 C1QTNF12 DPP4 PGR GTF3A ARAP1 GDF15 ACP6 ANXA3 ACSL1 CSF1R APAF1 JAM2 ITCH PSMB6 ANKRD45 ARF4 ANXA6 CLCN7 ALOX12 AIDA ACP5 CD34 ADCY5 CCR7 AHSA1 MYF6 AMELX ALOX15B CEP89 AGFG1 IGF1 ARHGAP9 ADI1 ALDH7A1 ADGRG5 AKR1B1 DNTT CD1C ALKBH5 BCL11A CDCA7 CDKN2D ARHGAP45 CD93 ACOX1 DLK1 AGK PCDHA9 ADGRA3 AGTR1 ADGRL2 ADGRG3 BATF3 IFNAR1 DUSP14 ACRBP CCAR1 BLM ALPK2 ADAMTS2 ANKRD50 ACVR2A ALDH1L1 ANKRD34C AFF4 ANKRD27 ARSK AGPAT3 ANP32E ARHGAP11A AK5 ALDOC BAP1 ALDOB CTSG ANKRD55 ALOX5 ELOVL2

Column: CAS-116-3016-s003.xlsx-GSEA_hemato_stem_gmt-Unnamed_8
Genes (149): FERMT2 KPNA2 DCT AHNAK BCL9 ANGPT1 ALKBH1 AKR1A1 ARG2 AP1S2 ADCY3 ASF1B CD1D CLCN3 ANGPTL3 CSF2RA JAM3 ANG ANAPC2 ARCN1 ALKBH4 ARHGAP9 POU5F1 APOBEC1 CEBPA KIT EIF2AK2 AP4S1 AMN1 GPR12 ANKZF1 ACP6 CRHBP BMI1 ANP32A ATP5F1C ANXA9 ABCF2 BCL2A1 GATA2 CCL2 ERBIN AMPD2 CCN3 AFMID ANKRD44 APPBP2 BRAF CSF3 HAT1 LCP2 BCL6B CCT5 ARC ANK3 ALDH3A2 ATP6V1A ARFGAP1 DNM2 AHSG KAT5 ALDH4A1 ADGRL4 PHOX2B ALG3 APAF1 ATXN7L3B ACSF2 AGAP1 CEP89 ATP8B4 AMPD3 AFAP1L1 CD4 AMOTL2 APMAP ABRACL CIZ1 CTLA4 ADAD1 ADSS1 DHX40 ASH1L AHR ARHGAP21 IL11 PRKAR2A ALKBH7 APOE VEGFD ACVRL1 CD2 ADCY7 ARL1 ANKRD55 WNT1 ADAM22 AHCYL1 ARL6IP1 ARHGEF3 CCNB1 ALDOA AFP ARMC8 ADK ATR ACTA2 LXN ALOX12 ARFGAP3 AFF4 CDYL2 RAC1 ALKBH5 ART5 ALDH1A3 AP5S1 ASB6 ANKRD45 CALB1 ANKRD9 ADGRA3 AQP3 ATP8A1 USP22 ARL4C ANTXR2 BEX1 AGFG1 AP2B1 CUL2 F2RL3 COTL1 FAM178B ACAD8 ANKH ADCY6 RAB5B BBX DNMT3A ACER3 AP3S1 CD36 CXXC5 GPRC5A AIRIM ANKRD40CL AKAP9 AIMP2

Column: CAS-116-3016-s003.xlsx-GSEA_hemato_stem_gmt-Unnamed_9
Genes (144): IL1A EIF2AK2 CYTH1 ADCY7 AKAP8 BIK ADD1 BMP2K ANKFY1 FADS1 CD28 BDKRB2 DNMT3B ARHGEF37 AMZ2 ASRGL1 ARIH2 ALPP AKR1D1 ANGPTL6 ARIH1 CCL3 CMPK2 BST2 GJA1 APP ARHGAP12 ADSS2 HMGB1 ATXN2 B4GALNT1 CTC1 AHSG C5orf34 ALB ANTXR2 ARHGAP15 SERTAD1 AP5S1 ACAD9 ADGRG6 CXCR4 AKR1B15 ANOS1 ATAD1 ANKIB1 CDK7 KIT AKAP10 ASAP1 TAP2 AGPAT3 AFF3 ADPGK ERCC2 BANF1 ANKRD46 APLP2 BRCA1 CCND2 DAPK1 BAALC ATXN1 WNT10B ALOX15B ADGRL2 ANTXR1 CSF3R CRISPLD1 EBF1 ARF1 FGFR4 HIRIP3 ANGEL2 AQP3 CD58 ARF3 ARHGAP35 GDF15 SH3RF1 CD38 ACSM2A ANLN AP1B1 AGAP3 CD1E DYNC1LI2 DBF4 ALDH7A1 MNDA CLK2 PRSS2 ARPC1B AHSP ATAD2 APOBEC2 ASF1B MT1G ATF7IP HRAS ASB11 METTL3 AKAP13 ADA2 CDKN1A APH1A ABI1 ADSS1 DNASE1L2 AQP8 ANXA5 ADGRG5 PTPRS CNBP ANGPT1 MAPK8 AP3S2 AMPD3 ALDH2 ARG2 ASPM COMT APPL2 AXDND1 CCL22 C2CD2 AGK ALDH1B1 AKAP1 ATG5 HLF ADAM10 CALB2 ARAP3 ADIPOR1 CAD ALG1 BAZ1B GNA15 NPM1 ARMC1 ATF6 ACOT9 ARL4D

Column: CAS-116-3016-s003.xlsx-GSEA_hemato_stem_gmt-Unnamed_10
Genes (139): ARHGAP39 BACH1 APEX1 BCL2L11 NDUFS8 AGPAT4 AKAP8L EXT1 ANGEL2 BZW2 BAG3 BLM AP1G2 AP2A1 BCLAF1 BASP1 ATF1 ALOX12 CPA3 ARID5B MTMR11 NPTX1 ATL2 IL3 ASPM CREG1 AP1G1 CCND2 ADARB1 PTPRC IER3 DNAJA1 IFNAR1 ARID1A AHR EP300 COX6B2 EPO ARG1 AMPD2 GPRC5A AKR1A1 ATAD5 BTG1 ACADL BMP4 GAL ALDH18A1 ANGPTL2 CTSG CD177 ADAMTSL1 ALDH9A1 AGO4 CD3D DRAM1 BRCA2 KIF16B IL1RAP WNT5A ATP2A3 ARHGAP26 AKAP13 AOAH BIN1 ANKS1B AMZ1 ANKRD45 FCER1A ACP1 AHNAK BRK1 CD2 PRG2 ATP5IF1 TRAF6 EDNRA BATF2 CPN1 EMCN ARF5 APOB ALPK2 FMO1 N4BP2L2 ANO10 EIF2AK2 ANKIB1 ARFRP1 GP9 ARHGDIA B4GALT3 AFP VEGFB CD8A ATP6V1B2 ATG16L1 CELF1 BCL6 CCNDBP1 ARMC6 APOL6 CREM AMPD3 AKAP12 CBS CNTRL ATCAY ATP5MJ ALB ADGRG3 AP2A2 AMPD1 ABL1 AQP9 ANXA2 ANGPTL8 BCL11A CCL3 ASB11 B3GNT8 CALU ARHGAP18 DNTT ANXA1 BAMBI FOS AIP ARAP3 ADGRE1 ARL4A CDIP1 ADPRS ANGPTL7 MACROH2A1 ATG3 AFAP1L1 FCGRT CAMKK2

Column: CAS-116-3016-s003.xlsx-GSEA_hemato_stem_gmt-Unnamed_11
Genes (141): ANXA2 ELANE APAF1 AHR ARNT2 CUL2 CDK12 DYNLT2 PTPN12 CCNH AHI1 JUND B4GALT4 ANGPTL1 ECT2 CST7 AP1S1 ATP6V1A AMPD3 EXT1 FOXC1 ARL4C MTMR11 CCL5 AKAP9 PDCD2 ALDH2 AGK ASH2L FIZ1 ARL6IP4 ARR3 ARSB BRIP1 NFE2L2 BACH1 ALAS1 C1QBP ACAA2 AP4B1 ADCY6 AMACR BCLAF1 ADRM1 ACOT2 ARAP3 BAAT BBS9 ERCC2 AP3S2 ARF4 ARG2 ADGRG3 ATP6V1B2 PTTG1 ANKH DAGLB BLZF1 BCR BDH1 ARHGEF3 ATF3 BCHE APOH ASIC1 H1-10 AOAH AGTR1 AP2A2 FOSL2 AKAP7 ANKRD16 ETV6 ANKRD12 PIK3C3 ARMH3 ARHGAP21 ARHGDIB FPR2 APOOL CLEC16A GYPA ALYREF CD22 BMP1 ANXA4 ANGPTL3 APP ARID2 ARAP1 ANGEL1 BPNT2 APIP ANP32A CD3G ANAPC5 BMS1 ERG ARLN IL6 ZMYM3 ANKZF1 ARHGAP33 FXR1 AKR1C1 ATP6V0D1 DOK2 CLEC7A AMOTL1 BATF3 CAMTA1 ARHGAP24 H4C9 DAD1 ATL2 LTK NFE2 FKBP11 CSF3 ELK3 AKTIP MATR3 BEX1 AKR1C3 AREG ATP5IF1 FLI1 BCL6 BTG2 CCDC102A CLPX CTH ATG4B AMZ2 BACC1 ATL3 ATP6V1C1 ARHGEF10L CASP6 ATF6 AP1S2

Column: CAS-116-3016-s003.xlsx-GSEA_hemato_stem_gmt-Unnamed_12
Genes (138): BARX1 CLN5 BCL2L2 ASF1B EED ARHGAP20 ATF3 BARD1 NEDD4 CAT BDNF CBR3 ARF3 CCR7 AFG1L DESI1 C11orf58 CTTN APBB1IP RCAN1 ACSF3 NKG7 AQP9 FOXD3 ANKRD17 DCPH1 ALS2CL ARHGEF3 ANAPC5 ARHGAP19 FLT3 ALOX5AP ARID5B BTK DHX8 BORA ANTKMT ATOH8 BBX CD69 PF4 ATP5PB ARHGAP6 APOL1 ARFIP2 CAVIN1 C2orf69 AP2M1 ATP6AP2 CAPN6 CSF2RA AOAH AKAP6 AKT3 ARR3 ARL6IP5 ARHGDIG ARID4A APP APOOL CD24 ALDH9A1 CCAR1 GDI2 PWP1 MAGEA1 FOXA3 ARSJ EIF3B BCL11B C3AR1 APAF1 CXCL8 PIM1 ALDOC BUB1 ARHGEF1 AHCYL2 AKR1C3 ERG MEOX1 BLNK IL9 ARMCX3 ADSS1 ANG FOS BMAL1 AMOTL2 CALM3 ASB3 ACAD8 CPSF2 ANXA5 EEF1A1 ANGPTL4 CBX4 ATP5F1D BPNT2 ADGRL3 ICAM2 FKBP1A HOXB4 GYPB ANKDD1B ATP9A ARHGAP1 GATA2 DDX54 ARHGAP15 CD33 ATF4 OSM AURKA C10orf88 MPHOSPH9 AQP4 BIN3 ETV6 CD1A B3GNT3 HRAS CTPS1 BCL11A APBA3 APEX1 ADGRL1 AP1AR GFI1 HSP90AB1 ANXA6 GADD45B ARHGAP45 B3GNT2 RASGRP2 BCL3 AFG2B ANKRD10

Column: CAS-116-3016-s003.xlsx-GSEA_hemato_stem_gmt-Unnamed_13
Genes (139): HS1BP3 ARHGEF15 ALAD NCOA6 ARHGAP45 CALU ARMCX5 GMNN MAGEA3 AP1AR AR LIF CD34 AURKB RPL6 ADSS2 CBX1 BUB1B GEM ELAVL3 ARL4C B3GNT2 ATP6V1D BMAL1 HSPA9 S100A11 GLRX BRSK2 ASAP2 CTSC BTBD2 ATP6V0C CD2BP2 BIN1 PIK3CG B9D2 GNA13 ARID5A ALG13 ACADM CEBPB BLOC1S4 ARHGDIB ARPP21 CD93 GBA1 FSTL1 APPL2 ATOSB ARAF BBLN IFI27 CD7 C1QL3 ARL6 ATE1 NFIX C5orf34 ALPK1 BEND6 C1QBP ART3 APP CACNB2 ANPEP ARFRP1 FOXO3 BIN3 BID KITLG AMPD1 ADIPOQ ARMC10 BOLA1 ARHGAP18 AOAH AHCY CD1B TAF7 MSX1 AIFM2 AS3MT GYPE BBS9 ANKRD28 ATIC ETV4 CD40LG BPNT2 CTNND1 ATP10A ARHGAP39 ARNT ATP9B ARPC1B ATRNL1 APOOL ASAP1 AQP7 SNAI2 BCL2L11 ANKRD35 FOSB DNAH5 ACSM1 DHRSX ASRGL1 PAGE1 CSDE1 APBA3 AGL ANP32A AP3M2 ARF3 CAVIN2 ALDH1A1 ADIPOR1 CCDC136 ANAPC5 BCAR1 CCL15 ETS2 BTG2 ALPL IL17A C11orf21 BHLHE40 ATP6V0E1 CA2 ARHGAP26 PRKDC BYSL GFI1B EIF4E HSPA4 APOBEC1 H3-3B ANKEF1 DTD1

Column: CAS-116-3016-s003.xlsx-GSEA_hemato_stem_gmt-Unnamed_14
Genes (139): CUX1 HBE1 BRD8 ELAVL1 ADIPOR1 C5orf22 ARHGAP29 ARHGEF10 PDE1A ATP5MF GATA2 AP1S2 CD83 AGTPBP1 BLVRB ARF6 CD59 ASAP2 BICD1 ATP5F1E ARHGDIB MAGEA6 ARRDC3 ITGAM ANGEL1 ALAS2 ACTR3B IER3 ARL4A DCPH1 ARMCX2 ART3 ASNS BMP2K GNG10 THPO ANKRD28 CBFA2T2 TGFB1 BYSL GZMA H2AZ1 ANK3 BSCL2 APBB1 CCND2 CLDN5 GCAT ALDH1A1 BCAP31 ACAT1 CDHR1 ATF6 CCDC185 PUS7 AP5S1 AQP7 CFH ARSG FLT3 AURKB BATF2 ANGPTL1 GATA1 ARHGAP30 ATP6V1B2 IFI6 CD74 ARL13B ASL BLMH HBG1 EEF1AKMT3 IL3 ALG10B GAD1 ATP1B1 IL7R BLOC1S3 CCR8 ARID2 CCNB2 BTBD7 HOXB4 BUB3 BRD3 ASH1L BCO1 BPHL PPBP ATP2B1 PRKCB AGPS MAPK8 CD47 CCDC6 AK4 BID ARMC1 CCND1 CAD APOE ARID1A ARFIP2 ASB4 BTG1 ELOC CCNL1 ELANE CD36 BCL2A1 CALN1 CLK4 DUOX1 SFT2D1 APOBEC4 CAPN3 GABPA FADS1 ITCH BLOC1S5 ATL3 PABPC1 AGFG1 ARF5 S100A6 BLOC1S6 AMFR ATOSB ATP8A2 ARID5A BATF3 ART1 EMP3 ITM2B BDKRB2 BCDIN3D ASMTL MYL4

Column: CAS-116-3016-s003.xlsx-GSEA_hemato_stem_gmt-Unnamed_15
Genes (140): ATP11B ARHGAP35 HAT1 CETN2 ILF3 B3GALT6 BCL2A1 AMIGO2 GNB4 ALAD CD99 CD80 BPGM CBR1 ALDH1A1 ARHGAP21 ARRDC1 CDKN1C BNIP2 B4GALT7 PRG2 AURKAIP1 ATP1A1 IL6 CREG1 BTF3 CCR9 SETD1A CDK2AP1 ATG16L1 ATF4 CALB1 KAT5 EZH2 FGFR4 ARNT BCL2L1 ASH2L BORA DCPH1 ANXA1 GABPB1 BRDT ATF6 ARFGEF1 GTPBP1 FRMD4B BHLHE40 AVPR1A CACYBP BMP10 TGFB2 SLC25A5 FKBP5 CAPN8 CD53 ANGPT1 BNC1 EEF1A1 BEX3 ADA DMXL1 BTG2 KAT7 CABIN1 ATXN10 KAT2A B3GALT5 PTPN7 GDA ARHGAP17 ITGB2 AHCYL2 ASAP2 ATP5IF1 BUD31 PF4 SMIM7 IGF2 CD7 FCER1A PKP1 CALR GATA2 TSC22D1 ATAT1 ATP2B4 ASF1B CCNJ APLP2 CD109 MCM3 AP1AR ATP6AP2 ATP2A3 AS3MT HBEGF ISG15 APP CACNA1S EIF2S3 ATP1A2 ATOH1 ASB18 IL1RAP ANGPTL4 CKS2 CD37 BMI1 BRME1 ARHGAP28 DAP3 GLIS2 BPIFA2 ADPRS ANAPC5 ANXA3 CKAP4 ATAD2 HBG2 CCL19 ASAH1 CD200 PRKAR1A CCR2 ACBD3 BLM ATAD2B ATF3 BRIX1 MYOG BICD1 ARHGEF6 ARHGDIB ALAS2 B3GAT1 MALL AKR1B10 ATXN1 ITGB7

Column: CAS-116-3016-s003.xlsx-GSEA_hemato_stem_gmt-Unnamed_16
Genes (135): IGFBP5 B3GNT3 KPNB1 FHL2 ARHGEF7 ATP2B4 ALAS1 ARHGAP30 CERCAM CD68 CA2 GNAS ALCAM GP9 ATP5MC1 ADSL CAMKK2 ATG16L1 WNT1 BTG2 CHD3 AZU1 BHLHE40 ITGB5 ANGEL2 CARD11 CCL15 ATP6V1D CCR7 ARHGAP44 CIC BAZ2A AP1AR AQP8 CDKN2A BIRC3 CSNK2A1 BET1 ATP6V0A1 CHCHD7 LEF1 DCTN6 CA8 FRMD4B ANXA5 GUCY1A1 ARSA HSD11B1 NKX2-6 JUN B3GLCT ATOSB BMI1 ALDH7A1 FHIT C12orf43 ADGRG1 ELF1 ATRNL1 BZW2 BEX3 TCF15 GPRASP2 BACH2 ATP6V1G2 GNG12 BCL2L12 ATP9A BMP8B ATF6 C1orf21 CCND1 MLF2 PIK3CG ATP11B ANKRD28 ASIC1 KRT8 AZI2 ASAP1 ATG101 B3GALNT1 BPNT1 ARMC10 ARHGAP15 PRKCA CXCR4 CD38 ATAD2B BSDC1 LILRB3 NPTX1 BRINP3 BACE2 CCDC160 PRKAA1 BSPRY TLCD4 GFI1B GZMB BAMBI KITLG ACLY BSCL2 TMEM60 ANKRD11 CDK6 BCKDHB CALB2 RBM3 ATP10D AUNIP CDKN1A AMPD3 IPO5 HNF1A ARHGEF38 CD164L2 COX7A2L C10orf88 ARID5A C5AR1 CLEC4A EEF1G TGFB3 HMGN2 BIRC5 AOC3 BHLHE23 CFH BCL2L1 CD83 LMBR1L LY86 PTPRS

Column: CAS-116-3016-s003.xlsx-GSEA_hemato_stem_gmt-Unnamed_17
Genes (138): NFIA BCKDHB BCL2 ARHGAP39 ANKRD9 BAG3 BIRC5 CFH ARSK HLA-DRB4 ATP5IF1 AVPR1A COCH LRRC25 CD5 AZIN1 DAXX LPAR5 NCOR1 APP CEBPD CD300LD ARL8B ATP8B4 BBS9 MYCT1 MED1 C11orf58 ARHGAP8 ARC ANK1 ATP6AP2 ASL GNA15 C11orf68 CENPC ANKRD6 CHD8 CA1 MCL1 TUBA1A C8orf76 BST1 APBB2 BCL2L13 WNT10B ALKBH1 ATP6V0A1 ATP1B1 BZW2 MAGEA3 CD53 AUNIP AREG CDIP1 IQGAP2 GTF3A CD3D C5orf22 ATP6V1D BCL9L RPGRIP1 DYNLT3 RUNX1 COBL C19orf18 B4GALT4 CRYGD BTG2 BTBD19 MEIS1 DDA1 CDC37L1 ADSS2 CD86 ARL4C ATL3 CCDC86 ASPA ATP6V0D1 B4GALNT2 FLT3LG KPNA2 JUNB ARID4A C19orf38 YTHDF2 ASCC2 ATP5PO FRS3 GYPA GZMB ATP6V0C LMO2 ALDH1A1 BANF1 ANKRD12 ATL2 CCN5 CALB2 BHLHE41 COL5A1 CASP4 CCND2 ADGRL4 PBX1 CASP9 AURKB BIK PTCH1 NRSN1 IGSF6 MECOM GAS2 CA2 HNF4A BANK1 PPP1R8 CDK7 C1QTNF12 CMTM6 PRRG1 EMD C4orf46 KLRC1 C2orf42 BARX2 C11orf52 CEP57 ACO1 ALDH2 ATP5MC2 BID BATF2 CAPN2 HNRNPU BRCA1 BIRC3

Column: CAS-116-3016-s003.xlsx-GSEA_hemato_stem_gmt-Unnamed_18
Genes (135): IMPDH2 ARMC7 BMP2K HOXB4 ATG4B CNBP BMAL1 B2M BCAS2 TSLIG2 ALDH3A2 DCTPP1 CC2D2A GNAT2 ARHGAP28 CYTH4 CCR6 C19orf25 HES6 CDK14 BUB1 PRKAA1 CHD1 FER1L6 ATM DHX36 C7orf25 C18orf32 CA12 AQP11 ATRNL1 DPP7 CIART PSMD11 C22orf39 BCL2A1 CCT2 MEOX1 C16orf54 MAD2L1 NRGN CTLA4 BEND5 ANKRD6 ALS2 BCOR INPPL1 CDH2 B4GALNT4 C4orf46 CD3E ARMC10 CD6 HLA-DMB KLRK1 KRT18 AGFG1 ATP5MF PCSK4 CACYBP AURKA BCAR1 WNT5A LY6E CAB39L BLOC1S2 GCLM CALD1 COL6A1 ATP8B4 CLEC4A ANO10 BCL6 MAGEA4 CASP1 ATP6V1F ATXN1 BMP10 CBFA2T2 KIT ARL4A B4GALT3 LYZ ATF6 CBS ALG13 ATP2A2 HLF CTDSPL AREG C9orf40 BCO1 B4GALT6 OSBP2 B4GALT1 CENPU ZFP36 CRHBP BLTP3B PDCD7 MICAL2 ASCL2 BASP1 PTEN ATXN10 APLP2 KMT2A BLVRB BEND3 STAT2 CCDC93 CBR4 C1S NLE1 C3orf85 ADRB3 RDM1 SMG1 ARHGEF15 EEF1A2 BCL2L11 ARRB1 CA2 TBR1 CALHM6 ACO2 ATOSB CHEK2 BGN CD48 GNAO1 BATF CCR2 APPL2 BABAM2

Column: CAS-116-3016-s003.xlsx-GSEA_hemato_stem_gmt-Unnamed_19
Genes (134): ARHGEF28 MCM2 CCNE1 POLD4 TOB2 BMPR2 NRIP1 ATP6V0C ARSK BAIAP3 CD1D CRIM1 BAG1 MAPK14 AP3D1 ITGB7 BCL10 ARRB1 CERS4 ATP6V1H LYN ATG5 ARIH2 ATP10A MAFG CADM1 CBX6 AXIN2 C3orf62 CAMK4 ASB18 ARHGAP22 ASF1B ELL2 BUB1B RGS19 BRWD1 C1orf54 CEP126 CAMKK1 EXTL2 ARL4C CD320 ALDH3B2 ARHGDIB CMA1 BLVRA BCAS3 ANAPC11 GRP CSF2 CASP4 CD3G H3-3B NID1 CX3CL1 AP2A2 BCL6 BLK TP63 BORCS7 ATXN10 CALCRL BEND5 BIN1 CCDC102A BRCA1 ACOT2 ATP5PD PTPRN CCNK BCL3 CLPB RSPH10B HOXA5 BRD3 BICC1 BMAL1 CD63 C19orf12 BCL2L1 HMGN5 C3 DDX21 SMAD4 B9D2 CAPG POLG2 BACH2 EEF1AKMT1 AFAP1L1 ARHGEF25 ATG16L1 COMT PKLR COPRS HSPA4 CD177 MAGEA6 LAPTM5 MATK CATSPERT BCL2A1 DIAPH2 BCL2L13 MPO CACNA2D3 C8orf33 ALOX5AP BAZ2B CEBPD CXCR4 BCL2L2 LRRC61 GFI1B BNC1 LYL1 HOXD12 CHEK1 BAIAP2L2 CDK5R1 CBX5 TMEM14A CEP76 AHCY CCR2 OCIAD1 BLOC1S4 GCN1 METTL3 AURKA CISH C2CD2L CAMTA2

Column: CAS-116-3016-s003.xlsx-GSEA_hemato_stem_gmt-Unnamed_20
Genes (135): CASP6 BCKDHB HNRNPF BST1 CCNE2 BIRC2 ATP5PO AMPD3 BRIX1 BST2 RHOH CCL2 BANK1 CD160 CEBPZ AZIN1 CDC25B CD59 AK2 ATOSA BIN1 FIG4 ICAM2 ATAD2 NR4A2 CHEK2 ARMCX1 PLXNA2 BMP2 LPCAT3 MCM3 ASNS BMP2K C6orf62 ALG8 BEX3 CHLSN AGBL1 CABLES2 CCNL2 IKZF1 TRAF6 COL11A2 CAND1 BAG6 MEF2C HCFC1 CCN4 DDR1 BCOR AP5S1 MPO PTTG1 CARMIL1 CD40 LRRC8B CCL4 DLK1 ACOT7 BUB1 ARMC8 MAP1B CXCL10 MALL BMPR1A CCL3 CCT5 BCL2L12 SENP6 UPK3A CLEC4A CD28 AVIL ARL1 EFNA2 DOCK1 ELOA C1QA ATP6V0B APP JCHAIN BMP8A CA2 OAF CACNB1 C3 AURKB BIRC3 ASPM COPS4 CRYGB GLB1L C1QTNF7 ANKLE2 CD80 CHN2 GTF2E1 BRF2 C12orf57 HSPA2 PSMD3 MLLT3 CYLD BCAT2 CCL22 CCNYL1 CHN1 C8orf76 HOXB2 MS4A3 BPHL CFHR2 MAN2A2 BATF C3orf52 CPXM1 BHLHE40 CCDC125 BARX1 C5orf15 ARHGEF6 ARHGEF2 ENG C19orf12 CACYBP ATP6V1B1 STIP1 CSF3R N4BP2L2 OCIAD2 BLK ZNF207 SMARCA4 BLCAP CD4

Column: CAS-116-3016-s003.xlsx-GSEA_hemato_stem_gmt-Unnamed_21
Genes (133): AMY1A BCL2L10 CST7 CCL13 CD3G BNC2 CCNB1IP1 C5orf34 CAST LSP1 BCL7C SEMA5B CKAP5 ZNF117 C3 POU5F1 N4BP2L2 FAM114A2 MTUS1 BZW1 CMBL CCR7 HOXB3 CCT2 ATAD3B ATF3 BTG3 AUP1 ANKRD12 CASP8 CCDC107 ARRB1 KIF1B BAK1 ATP6V1B2 BRI3 DACH1 GBP1 HMGN1 DPEP2 IL1R1 ZMYM3 CCL4 BOD1 ACOT9 HSPA5 C6orf136 CCNI C5 CSNK2A2 DDX41 MCM4 CARD6 BAZ1A CEP152 STAT2 MC1R BTK PNMT C1orf52 BMP10 CAPG CARD9 CLDN18 BLOC1S5 C8A CCR6 APPBP2 BOLL NKAP BCL2L11 BACH1 ATP1A2 CCT3 CLEC5A ARHGAP19 EPB42 ARL5A CHRNA6 NCF2 C3AR1 BRD3 NTRK1 CD44 ASPRV1 KLF13 BLCAP ELF1 PTPRCAP EFNA3 CAMKK1 DTX1 BTC BSCL2 CORO1A BKGD CCL22 MYB CXCL8 EPCIP B3GALT6 SLC5A12 GTF3A COPS7A CAMP C1QL2 ANKRD23 B9D1 CD300C AKAP17A CDKL2 TK1 CCR1 MRPL4 IL1A CDC26 TERF2 C7orf25 RAG2 MYC ARMCX2 AGO1 CD69 BOLA3 CLEC16A IFI16 B3GALT2 SEPTIN4 CCR2 MAP3K7 CBR4 BMF ARHGEF3

Column: CAS-116-3016-s003.xlsx-GSEA_hemato_stem_gmt-Unnamed_22
Genes (132): ATAD1 NLK CEP15 CCT4 ARL2BP CNRIP1 BCL9L IL1B BANP CCDC88C CCL3 MYB C1orf52 AMY2A CCR9 BMP10 COA3 CCL2 BAG2 AKR1B10 CD180 BST2 C1QC ELOVL6 NAB1 ZNF136 C1GALT1C1 BIVM CCDC80 BTLA CASP4 PEX39 SFTPC CAPZA2 ID1 NCF4 BEX1 NFE2L2 AKAP6 ANKRD22 ATXN7L3 SELENBP1 EIF4A1 PDCD2 CA12 CD109 KARS1 CAD CD177 CARNS1 CMKLR2 IRF6 GATAD2A ATP7B F10 ITGB1BP1 ZFX C16orf86 CNIH1 ATP1B1 BZW2 C6orf89 ETV5 SOX4 GCH1 C12orf57 CRHBP EGR1 BTBD6 CD47 TOM1 CAPN1 CEP97 ARMC8 CCDC102A BSG CAPN2 LYN BRAF CASP7 C9orf152 ANKRD45 ATG101 ARHGEF6 CCL5 KLF9 TSPAN1 CDH3 BTF3L4 BMAL1 NAP1L4 CSF1R EGFL6 KLF1 CTNS HTR1F BTG4 TP63 CHRNB1 CD40LG CIPC PCDH9 BRI3 CERS5 MKI67 OSBPL8 CALU B3GAT2 PSMD11 CD5 CD247 RASGRP2 DKC1 CASP3 SATB1 DAPK1 MMRN1 CD34 ATP10A ACP1 BGN BPIFB2 C1QTNF7 PRMT2IP C1QBP CTCF CDK1 IL33R ATL2 ASPH CPXM1 BAIAP2

Column: CAS-116-3016-s003.xlsx-GSEA_hemato_stem_gmt-Unnamed_23
Genes (131): CCR1 CDK6 C6orf118 IL3 C3orf52 CCDC86 PDE2A MDM2 CAPZA1 C11orf97 CASP4 CCL4 EGR2 SLC50A1 CD96 NF1 FAM124B MYC CD40LG CDPF1 CA1 BAHD1 DDX5 B3GALNT1 C16orf89 CPA6 CTSH C1GALT1C1 CCT5 BLTP3B BICRA CNN3 OSBPL9 DNAJC21 CERS6 BIN1 P2RY4 ARCN1 TCIRG1 ARMH3 C1R ARID5A MID1 AVPR1A RRAGD CAMK1 ATP2C1 CD55 CBX1 CD109 CSNK2A1 PGLYRP1 CCL17 BDH1 CTSB CHST15 BSDC1 TRAM2 C3 CAPZB C1QBP CCDC50 JKAMP CRTAP ARL6IP1 GGH C1orf116 CACNA1G CYBA C11orf24 EVL CKAP4 CAPN15 CACNA1C CAB39 OSM C8orf58 LPIN1 PDE4A BCAM GEMIN5 FLT4 BCCIP CD52 KAT6B PSMD13 AKR1C4 ATP1B3 C11orf16 CCL5 CCR7 ITFG1 CASP1 ANKRD28 CRYGD INPP4B TMSB10 CCDC183 B4GALT2 CD48 BNIPL CLPS ENPP5 RBBP6 AKR1B10 CD40 UPK3A UBXN10 EMP1 C11orf68 TFR2 MCL1 CFLAR CANT1 CBLN3 ACSL1 COL6A1 BTF3 CDC25C AMY2B CDHR2 BMP2K CD44 C8orf82 CALM1 KCP CARD19 PIM1 CHD3 NAP1L1 B3GNT8

Column: CAS-116-3016-s003.xlsx-GSEA_hemato_stem_gmt-Unnamed_24
Genes (124): CREB5 CANT1 BLOC1S2 CBLL1 RGCC SBNO1 TSPAN8 CELSR3 KAT6A BTBD18 BRMS1 CAPN11 NEK2 MT1A MEA1 CD2BP2 BRD3 CDK11B CASP1 CTSZ C1QL1 LXN CASTOR2 CCNA2 DLK1 CHIC2 XTBD1 CCR9 ATP6V0A2 IL5 PSMD8 CHST7 FHL2 PCMT1 C1QTNF12 CHMP3 CA2 CENPO BKGD BMP1 CTBP2 BPIFB2 LPIN2 CDCA5 ALDH5A1 CALU EFL1 RUNX1 CACYBP FAM241A OAS2 CCL4 CAV2 CCDC177 UBAP2L BCL7B COA3 KPNB1 CDR2 DDA1 TRIB2 CARD14 C1orf52 ACSL4 STOM ARHGAP6 LRRN1 ARL11 CCL5 CHST15 TSC22D1 CTSS CFAP36 CCND2 COL7A1 BCL2L15 CD5 CD82 CTNNBL1 BET1L AKTIP C16orf89 CCR7 GFER GATA3 CCDC185 CCL7 BCS1L RSL1D1 FMO1 CCDC126 BEX1 CDK1 CCL20 CALM3 NFATC3 CSF1R PPIA BAG5 CNPY3 CD59 C1QBP ENY2 CAPN2 B4GALNT1 ZNF117 NIPAL2 PRTN3 CADM3 CACNA1H ASNS C9orf72 CLCA1 COBLL1 PRKDC C8orf34 CADM1 SPARC CASP4 ATP5F1E ANKRD46 CBX4 GLIPR1 CCNQ

Column: CAS-116-3016-s003.xlsx-GSEA_hemato_stem_gmt-Unnamed_25
Genes (123): CTXN1 NUSAP1 CACNA1H CCDC28A CRYAB CCNL2 CCNA2 LYRM2 CAGE1 CEP15 CHST14 CAPG CCDC107 CCT2 CAVIN3 CTPS1 HLX TSPAN2 CEP83 STRIP2 CASP1 DMTN SART3 ATP9A ALAS1 FXN CASP2 CEP20 MECOM CTTN BORCS5 STIP1 CD7 MCM7 PAQR6 CCR1 LXN CD14 CCND2 COL18A1 BLTP3B ANXA2 ASS1 DNAJB9 RHOJ CARNS1 GZMA ANKRD18A LTV1 FPR3 BDH1 CCL4 CDADC1 CD3E CAV1 ARMCX4 ALKBH6 CES4A CD274 C9orf85 CARD19 CROT BRS3 IL6 BTN1A1 CPSF2 CPT2 C21orf58 CAND2 CAPN2 CNGA1 S100A3 C1QBP C1orf159 CFAP263 CFH GLO1 EPHA4 PSMB2 GABARAPL1 SDC4 CST7 CCR7 ARL2 CEBPB PHOX2A SRSF10 NOTCH1 CD2AP CFAP141 BCL2A1 ZNF251 BRMS1L KYNU BMPR2 CCL5 CDO1 ACSL5 CD5L HCAR3 CHURC1 TPSD1 CLEC11A CAMK1D CCNDBP1 CD86 CINP ATG4A BST2 ELANE BICDL1 CD8A CEP112 CYFIP2 COQ8B CCNB2 CASP4 PUS7 PFN2 BCL10 BACH2 MTF2 CDC25C

Column: CAS-116-3016-s003.xlsx-GSEA_hemato_stem_gmt-Unnamed_26
Genes (121): SFRP2 CYP2R1 CAPZB EFHD1 CEBPZ MAP3K7 ARMCX4 BIRC5 HMOX1 TFAP2C C2orf72 GADD45A SDCBP BMPER CDIP1 MAT2B CEP68 C11orf16 CAPN7 CMAS BCL3 DNAJB11 CCR7 MYO1C CCNB2 CWC22 PTMA ATP6V0A1 CCDC8 CHCHD7 CAVIN2 BIRC3 CD1A CARD9 CHST4 ERBB3 HNRNPA1 CDC16 ALDH1A1 CA3 CCDC6 ANXA3 CTLA4 MEIS1 LYZ CASP4 CBX6 C1QTNF9 AMER1 C17orf75 CYSTM1 BGLAP CASS4 IL40 PIM1 CASP1 TREM2 CREBL2 CKS1B CCNF TBC1D4 CD8A GABARAPL1 BLM CBL CSTA RNF128 PDE1B ATF5 CEP44 LIN54 B4GALT6 CEP170 BPNT1 CCAR2 CCDC50 ERF CFAP161 CD163 CARD6 CCR5 DCAF7 CCT3 PLCH1 CTSC CAPN2 SETD1A CCDC137 NUP93 CDC45 CHD7 ACSM3 CREG1 CHKB GNB1 CD3G PLOD2 AS3MT CILK1 CFAP20 CA1 COL4A1 CEMIP2 IRF5 C2orf76 TEP1 GATA1 CFP CD2 CCDC112 CASKIN2 CALML4 S100A6 CKMT2 CPNE2 CCL5 DRAM1 PCNA CDK14 CCNL2 GZMB

Column: CAS-116-3016-s003.xlsx-GSEA_hemato_stem_gmt-Unnamed_27
Genes (126): CCL8 DBT CCRL2 MTCP1 CACNA2D3 ITGA2B CFB CHCHD4 BRD4 MANF CD1D CDCA8 CD7 VMA22 CARD19 ERCC4 GRK5 TREML1 EXT1 CD1B SFRP1 ARSB SLFN12L CSTA ATP6V1E1 PNPLA4 CEP57 CLYBL C3orf62 DST COX6C CCDC9B CACNG1 CASP4 CBX7 AMIGO2 BLVRB CCSER2 CCL4 CACFD1 ACTL6A BRDT CD53 RAMP1 CASP1 CALR MAPK8 C2CD2 LLPH CHIC2 CARHSP1 OAT CCDC80 CFH GDAP2 CD8B CDKN2D RIN1 MISO1 CPSF2 CRIPTO CCDC90B CCR4 CCR2 CCNF GZMH CLTB DCTPP1 NPM1 TGM2 ASS1 CYP51A1 CHN1 CD83 BAALC ALDH1A2 CEP97 CD276 CLK2 CD2 COPS8 C9orf72 CD274 CARMIL2 TXNIP PLA2G7 CRYZ CCDC18 DNAJB6 CTSK BRCA1 SERPINB9 BMP5 AP1S2 CD2AP C4orf46 BSN CCND3 DDAH1 CLIC1 CD72 MYO5C CCDC88C SHB C1orf105 EVI2A CCDC81 SAP18 CCR7 CHAF1B BTBD2 GADD45B DACT1 ID2 CHCT1 CASP6 NUCLEOLIN COL22A1 TSPAN1 CDKN1C HARS1 CERS5 PKNOX1 DAB2 ATG12 POLE2

Column: CAS-116-3016-s003.xlsx-GSEA_hemato_stem_gmt-Unnamed_28
Genes (124): CHCHD4 CPXM1 BRD4 CCT3 DCN CFH FANCA CHRDL1 CCNL2 DICER1 CD52 CHD7 CHD4 CORO7 CCT5 SERPINI1 CD9 ACTR1A SRP72 C2CD2L PPIA PPP1CC PLCB4 BRIP1 CD2 CPSF3 DCAF4 TUBB2A CAMK1D TMEM121B CHST11 DUSP6 CASP3 HJURP SH2B3 BTG2 CCNA2 CD40LG VPREB1 AP3S1 C5orf46 HEY1 ITGB3 CMBL MATCAP1 ANKRD37 DLAT PPM1G CAMK2D CDK16 PAWR SNAI2 ALDH3A2 CHN2 CLTA ASRGL1 COL4A1 SORT1 IL1RN CLYBL C8orf82 CD320 CDYL2 CD248 CALR CCND1 ZC2HC1C CCL4 CCL20 CALCRL CAMK2B ATP10A DCC IQSEC1 ANKRD26 C3orf52 DNTT ATP2A3 E2F8 CFAP36 RAB31 CBX7 NPTX1 CCDC112 RAMP2 GFI1B BCAT1 FBLN2 CSRP1 CCDC92 CASP9 CD96 CHST14 DAPK1 CCL7 CD247 CCT2 CATSPERZ HMGB3 PPIG CEP89 MSR1 CCR2 GALC ATP8A1 CCDC184 PLSCR4 MISO1 CMTR1 CDK19 CCL13 CA1 EVL CD164 CD244 SERPINB1 DCTN4 CUX1 CDKN1A CD84 NFE2 CNGA1 COX17 CD86

Column: CAS-116-3016-s003.xlsx-GSEA_hemato_stem_gmt-Unnamed_29
Genes (122): BUB1 SULT1A3 CASQ2 CCDC71 CD83 KCNMB1 CAB39L CAMK2G DCAKD COX7A2 CD274 CDKN2D TXNRD1 VCAN KCNH2 PPP1R10 CD200 SRSF11 CALU CAPN2 EIF5 CCL5 PSMC4 DNAJB6 PRC1 ATP13A2 FANCB CASP1 BTRC SP7 GSTK1 CD1D CCNYL1 CCL22 CCR1 CA13 COMTD1 CD99 CR1 CCT7 ATG10 CR1L CD80 CHM CISD1 ALK DLC1 BMP2K MKI67 PKP2 CCDC138 PPP1R16B CCNC DDX19B C4B CCT3 CD247 CALB1 AP5M1 CTNNAL1 CST3 CCL4 EGF ANO8 CD96 ANXA10 CPEB4 CMAS CLMN CCN1 CYLD CEP97 RAP1B IFI16 GP1BB THPO CSNK1A1 CISD2 CNOT9 CHCHD7 COPS7B TFEC DCPS FGD1 ICAM1 SLC9B2 CCNB2 CERS6 NLRX1 CCDC92 CD14 CCNL2 IRF8 RNF4 PLS3 GNPTAB CHFR CNN3 ACTR2 CITED2 CD69 HSP90B1 DDX23 CCL2 CHRNA6 PPM1G CD40 BCL11A CHD7 CD101 NKG7 CEBPB CD40LG C3AR1 PLEC CD38 ATP9B CCR5 CHST15 CHRNA5 DISP3 EEF1A1

Column: CAS-116-3016-s003.xlsx-GSEA_hemato_stem_gmt-Unnamed_30
Genes (122): KITLG CDC20 CRABP2 DGKZ TBXAS1 AXL CD44 CERS4 CD68 POLDIP2 CD5 POLRMT CNDP1 ANXA5 CD163 PRKCH DDIT4 CHMP2A GPR65 CASP10 PTPN22 CGAS CDC42EP3 CD47 CD59 AP5Z1 GRIA2 EIF2B4 CNEP1R1 COPS7A COPB1 DMPK CDCP1 CLEC12A CD22 DLG3 PLSCR1 CRY1 PTCD2 CEBPD BUB1B RNF103 KIAA0513 ZFP36L1 CDYL CCL27 IQGAP1 CD300LF CD3D TSC22D1 FANCC APEH CD274 CCDC28B CR2 DRC12 CCNA2 DPH5 ACTR3 BMPR1A ATP8B4 CCL22 SOCS2 RPSA PRIM1 CA1 CIAO1 DAPL1 CFAP20 CFAP43 CTSC CKB ITGA4 SRF CD27 CDHR1 CHRDL2 PGAM1 DKK1 CCT8 PRG2 CCZ1B ALKBH5 NELFA CNGA1 CD2BP2 CUTC COBLL1 CCND2 CXCL14 COXFA4L3 ATPAF1 CAB39 CHMP5 CFHR2 CBFA2T2 CD160 CCL17 CENPE HSPA1A BEND4 DNAJC6 ELK3 ID2 CBX2 TGFBR3 TPR CASQ1 COMT CD37 UBE2M GSTM1 CIPC CITED2 CDK5R2 CTDSP1 CCT2 CRIPT CA5B NOTCH1 ELANE FZD4

Column: CAS-116-3016-s003.xlsx-GSEA_hemato_stem_gmt-Unnamed_31
Genes (119): NOL9 CHST15 EPC1 COX7A2L CASQ1 KCNJ9 IFT38 DTL CLCF1 CYP2D6 CEP19 CDKL3 RPL27A TSC22D3 CD82 BYSL CHD7 B3GALT6 SCMH1 AMOTL2 HBA2 CD8A CD28 IL40 BNIP3L EIF5B HSPB1 THBS1 DMRT2 CRLF2 CCDC124 TRAM1 CCNB2 CCT3 GRINA CD48 CHPT1 CXXC5 CDC25C PARK7 CDCP1 BEX2 PPM1B CTSE CDC23 CRIP1 CCDC28A CD74 CNN3 IL10RA CLK4 CHMP4B DTYMK GLG1 AP1G2 CENPL CD44 DHRS3 COQ9 DMGDH CLCA2 PTPN11 CCNB1 TAL1 CYBA CEACAM21 CSNK1E CCM2L ACVR1 CDC6 CABLES1 THBD CD22 PPOX API5 ATRNL1 CD36 FANCD2 PRTN3 RBL1 CDKN1C CD84 CCZ1B BACE2 CHIT1 CCL4 KLF5 DAP CSF1 CD40LG WNT1 COL11A1 CH25H CD40 DCAF6 RBPJ HOXB5 RBPMS ITIH4 CELA2B CADM1 COX6A1 CERT1 KLF1 CCN3 CDC42SE1 CLEC2D CHCHD3 QDPR CLIP3 DST CDR2L EPB41L3 CBLN4 COQ4 COG6 CD300A APOA5 RABGAP1

Column: CAS-116-3016-s003.xlsx-GSEA_hemato_stem_gmt-Unnamed_32
Genes (119): ANG CLDN23 B3GNT8 CPT1A CERCAM DCTN5 CX3CR1 CLCA2 CHD7 ERG CIAPIN1 COX7A2L LITAF CELSR1 CLCN7 DPYSL4 CCDC141 SERPINB2 DNMT3A CDK17 CCSER1 BANP CDCA8 ICAM2 CD96 COMMD10 CBX2 EIF3J RBPMS LEF1 DUT CLPB ARHGAP15 CUX1 TUBA1A CPEB2 SEPTIN6 ETS1 ITSN2 SERINC1 CKB CIPC CLIC1 CHEK2 PTTG1 COL1A1 BIVM WNT10B PRKCB CD59 C1orf198 RNF125 HBB CSNK1G1 DNAJC27 CDK16 CDC27 CDC45 FANCE CD44 PCM1 DDC CD1B GSN EPB41L4B VHL B4GALT4 CCL7 CCNI RFC1 CUL4A CD36 RXYLT1 CELF2 CD99L2 CHRNB2 IL12B GNG3 CD68 CTPS1 TLR4 C11orf58 CD34 CCNF ARHGAP32 PTPRCAP BPGM CENPO CDS2 APOO F13A1 CFB KLC1 DBNL CCL2 CNN3 CD86 TCF15 PLEKHA7 CYP2E1 CLDN16 CDC37L1 DNTT CD9 CYB5A IL7R CRIPTO CHUK CSF1R CCNB2 CYB5R3 ACY1 CDH11 COX6B1 RAN CLEC16A TNFSF10 CALCRL CPE

Column: CAS-116-3016-s003.xlsx-GSEA_hemato_stem_gmt-Unnamed_33
Genes (116): CYP3A4 CYTIP CSAD CD81 CLIC4 WNT2B DAPL1 CITED2 CES1 RABGGTB CSF2 DUSP1 ACYP1 CECR2 KMT2E DCXR CLN6 APP KDM3A ICAM4 COPS7A CCDC171 DENND2A CREB3L2 SH3BP1 LST1 CDC6 CDS1 CDCA3 CFH WDR48 CYCS CMKLR1 DUSP5 CERK CDC27 CD93 CDCA8 RASA1 CDK5 CISH GYPA CDIPT RB1 RPA3 EIF2AK1 FAAH CENPP CD80 CFAP418 SERF2 CYP2R1 BBOF1 CKS2 CLCN1 CEACAM7 CCR1 RASGRP2 SRSF11 CRTAM DSTYK CER1 FANCF CRLF3 CHMP4B IFITM3 CCR2 DNTT SETDB1 LMO2 SLC25A36 CDC25A CEP57 CPTP CLDND1 CTSZ IRF7 CD3D TP53 EIF4EBP1 WSB1 CCDC122 CNIH4 CCL3 D2HGDH CAPN2 KLF2 CHCHD7 COL4A3 ARL17A BAX GRIK5 DNPH1 TNFSF13 CLASRP EPOP CWC25 CRIP1 PLEKHG2 CERS2 CMPK2 S100A11 CNST B4GALNT4 CTBP1 ANKRD17 ARHGAP35 PRKDC CNR1 CAPN6 CDK1 EVPL ZBTB48 C1QTNF12 DDIT4 BSPRY
